Source: Rummagene, which extracts columns of genes from supplementary tables. Genes are given as human symbols even where the study used another organism, and not in the table's order.

Genes (16): ATG16L1 ATG10 ATG3 MAP1LC3A ATG4B ATG4C ATG13 GABARAPL2 ATG5 ATG7 BECN1 ULK1 ATG12 RB1CC1 ATG2B WIPI1
Column: DataSheet_1.docx-1-Gene
Caption: Clinical characteristics of 325 CRC patients and their associations with OS were presented in **Supplementary Table 1**  Click here for additional data file

Genes (8): ATG4B ATG16L1 ATG5 ATG4C ATG2B GABARAPL2 BECN1 WIPI1
Column: DataSheet_1.docx-2-Gene
Caption: Clinical characteristics of 325 CRC patients and their associations with OS were presented in **Supplementary Table 1**  Click here for additional data file

Genes (5): GABARAPL2 WIPI1 ATG16L1 ATG4B ATG2B
Column: DataSheet_1.docx-3-Gene; DataSheet_1.docx-4-Gene; fonc-12-876424.nxml--Gene
Caption: Clinical characteristics of 325 CRC patients and their associations with OS were presented in **Supplementary Table 1**  Click here for additional data file

Paper: PMC9389459
